Paper: PMC11961877
Gene lists read by software from the paper's tables and supplementary files (Rummagene). Names were converted to human gene symbols, whatever the organism studied; row order is not kept.

Column: DataSheet1.pdf-2-PLEC
Genes (19): ARHGEF10L GNLY OSMR ST14 LRP5 AVPI1 ANGPT4 CCNE1 FLG BTG3 CTLA4 MARVELD1 NID1 SHH SIGLEC11 GZMB KRT10 TGM2 LRP1

Column: DataSheet1.pdf-2-LRP5
Genes (19): TAC4 FGFBP2 ZNF213 IL17RC LRP1 HSD3B7 DDIT3 ARHGEF10L MARVELD1 C9orf78 TOE1 CARD14 SIGLEC11 HIRIP3 CSPG4 MEGF11 INSL6 LHX4 FKBP9

Column: DataSheet1.pdf-3-C9orf78
Genes (13): CALY OTOF ZNF213 TSPO2 ZBTB3 EML5 LYNX1 KCNC3 CACNA1D SCUBE1 IL17RC CARD14 FKBP9

Column: DataSheet1.pdf-3-ZNF622
Genes (6): TTYH3 SLC2A11 ZFHX3 RWDD2A ZNF416 OLFML2A
